Gene lists read by software from the paper's tables and supplementary files (Rummagene). Names were converted to human gene symbols, whatever the organism studied; row order is not kept.

Genes (6): ADAMTS5, IL6, FRZB, ADAMTS4, CXCL8, MMP13
Column: 12276_2023_1135_MOESM1_ESM.pdf-0-Gene_name

Paper: PMC10834961
